Paper: PMC8688918
Source: Rummagene, which extracts columns of genes from supplementary tables. Genes are given as human symbols even where the study used another organism, and not in the table's order.

Column: fcell-09-784424.nxml--Cytokines
Caption: analyzed for the levels of multiple cytokines using a multiplex panel. As shown in **Table 2**  Levels of specific circulating cytokines in cancer patientsNCCIFN-γIL-1αIL-1βIL-1RαIL-6IL-8IL-10IL-17IL-18LIFMCP-1RANTESTNF-αTNF-β
Genes (8): IL10, CCL2, IL18, LIF, CCL5, IL6, IL17A, SLC12A3
